Paper: PMC11172820
Source: Rummagene, which extracts columns of genes from supplementary tables. Genes are given as human symbols even where the study used another organism, and not in the table's order.

Column: ijms-25-06069.nxml-Table_1-Unnamed_0
Genes (6): ADAM17, CX3CL1, CX3CR1, EDA, GFAP, RBFOX3
